Paper: PMC6383739
Gene lists read by software from the paper's tables and supplementary files (Rummagene). Names were converted to human gene symbols, whatever the organism studied; row order is not kept.

Column: EVA-12-572-s003.docx-0-Generation_in_the_laboratory
Caption: At least two mating pairs were established for each inbred line (Supporting Information Table **S2**)  Click here for additional data file
Genes (9): F10, F5, F3, F8, F11, ATP5PF, F7, F12, F9
